Gene lists read by software from the paper's tables and supplementary files (Rummagene). Names were converted to human gene symbols, whatever the organism studied; row order is not kept.

Genes (9): CHD2 CSNK1D EEIG1 KRT8 MPRIP PTK2 SNX27 TMEM64 ZHX2
Column: 12864_2017_3764_MOESM1_ESM.docx-7-Knockdown_efficiency
Caption: laboratory. Additionally, 45 datasets of omics-seq data are available for the training (Additional file **1**)  Supplementary Figures and Tables. (DOCX 4445 kb)

Genes (8): CALM2 CD44 ERRFI1 FHL2 PARD6B SMAD3 TNS3 ZNF217
Column: 12864_2017_3764_MOESM1_ESM.docx-7-Unnamed_2
Caption: laboratory. Additionally, 45 datasets of omics-seq data are available for the training (Additional file **1**)  Supplementary Figures and Tables. (DOCX 4445 kb)

Genes (663): AAK1 ABCA13 ABCC4 ABHD2 ABLIM1 ABTB2 ACER3 ACTB ACTBL2 ACTR3 ACYP2 ADA ADAM28 ADAMTS18 ADAMTSL4 ADGRF1 ADGRG6 ADK ADORA2B ADRA1B ADRB1 AFAP1L2 AGR3 AHCYL1 AHR AKAP13 AKIRIN2 AKR1E2 ALG8 ALOX5AP AMIGO2 AMOTL1 AMOTL2 AMPD3 ANG ANK3 ANKDD1A ANKRD44 ANKRD55 ANXA1 ANXA4 AP2S1 APIP APLN AQP7 ARAP3 ARFGEF2 ARHGAP12 ARHGAP17 ARHGAP29 ARID1B ARID5B ARK2N ARL14 ARL4C ARRB1 ARSI ASAP1 ASF1A ASIC2 ASPH ATE1 ATF3 ATF7IP2 ATOH8 ATP23 ATP5MC1 ATP5PO ATP6V1G1 ATP8B1 AZIN1 B3GNT7 B4GALNT4 BACH2 BAIAP2L1 BARX2 BCAR3 BCAS1 BCL10 BCL3 BCL6 BHLHE41 BICD1 BICRAL BIRC3 BLID BMP5 BRD4 BRSK2 C18orf21 CAB39 CABCOCO1 CACNG4 CALM2 CAMK2G CAP2 CAPG CAPRIN2 CAPZA2 CAPZB CARD10 CARD18 CAT CAV2 CAVIN2 CBR4 CBX7 CBX8 CCL2 CCL8 CCN2 CCN5 CCN6 CCNG1 CD28 CD44 CD47 CD99L2 CDCP1 CDON CDR2 CELA3B CELSR1 CENPF CFAP300 CGN CHD1 CHD2 CHKA CHRNA9 CHST15 CHST3 CIPC CITED4 CLDN10 CLDN3 CLIC4 CLIP2 CMIP CNKSR3 COL11A1 COL18A1 COPG1 CP CPM CRADD CREB3L1 CRIM1 CRYAA CSNK1A1 CSNK1D CTBS CTDSP2 CTPS1 CUEDC1 CUX1 CXADR CXCL8 CXXC5 CYB5B CYP1B1 CYP2B6 CYRIB CYS1 CYTH3 DCLK2 DCP2 DDAH1 DDIT4 DDR1 DDX11 DENND2B DENND3 DKK3 DLK1 DMRTA1 DNAH17 DNAH5 DNAJB6 DNMBP DNPEP DPT DRD2 DST DTNB DUSP1 DUSP5 DYRK1A E2F2 ECE1 EDN2 EDRF1 EEA1 EEF1A1 EEIG1 EEPD1 EFHC2 EFR3A EGFL6 EGFR EHF EIF4B EIF4G2 EIF5 ELFN2 ELOVL5 EML1 ENAH ENO1 EPB41L1 EPCAM EPHA2 EPS15 EPS8L3 ERMP1 ERRFI1 ETS2 EZH2 F2RL1 FAM174B FAM222A FAM50B FAM9C FANCC FAT1 FERD3L FGD4 FGF2 FHL2 FIGN FILIP1 FKBP1A FMNL1 FNDC3B FOXK1 FRK FRMD1 FRMD5 FRMPD2 FSCN1 FST FTH1 FZD2 GADD45A GALNT15 GALR1 GATA5 GBX2 GDPD5 GEM GLI2 GLIS2 GNA12 GNS GOLM1 GPD1L GPR132 GPR137B GPR139 GPR157 GPR37L1 GRHL2 GRHL3 GSTA3 GSTP1 H3-5 HAPSTR1 HAS2 HDAC2 HDAC9 HDGFL1 HERC1 HERC4 HES1 HMCN1 HMGCLL1 HNRNPA3 HOXC13 HPCAL1 HPSE HS3ST1 IBTK ID1 IDH2 IER3 IFIT2 IFNE IFNGR2 IGF1R IGFBP3 IL2RB IL6 IMMP2L INF2 INPP5A IPO7 IRF1 ITGB1 ITGB6 ITPKB ITPRIPL2 JADE2 JAG1 JMJD1C JPH3 JUN KBTBD3 KCMF1 KCNE4 KCNG1 KCNIP3 KCTD4 KIF25 KIF3B KIF3C KLF10 KLF13 KLF2 KLHDC4 KRR1 KRT19 KRT20 KRT78 KRT8 LACTB LAPTM5 LCA5 LCTL LDLRAD3 LFNG LGALS3 LGALS8 LGI1 LHFPL2 LHFPL7 LHX1 LIFR LIPC LIPG LMNA LMNB1 LMO1 LPCAT1 LPGAT1 LRP1B LRP5 LRRC1 LRRC17 LTBP1 LYST LYZL1 MAGI2 MAP3K13 MAP3K14 MAP4K3 MAP9 MAPK8 MASP1 MAT2A MBNL2 MBTPS2 MEAK7 MED13L MED9 MEDAG MEIS1 MELK MET MFSD1 MIA2 MICAL2 MLN MMD MMP24 MMP7 MOSPD1 MPHOSPH8 MRPL33 MRPS22 MRTFB MTAP MTDH MTRF1 MUC16 MYCN MYEOV MYH9 MYPN NANOS1 NAV2 NCOA3 NDUFAF6 NEBL NEDD4 NEK2 NEUROD1 NFIC NID1 NKD2 NMT2 NMUR1 NPAS2 NPTX1 NR1D1 NT5E NTSR2 NUP160 NXF3 OGDH OR1M1 OSBPL9 OSGIN2 OSMR P2RX2 PABPC1 PADI1 PADI2 PARD6B PARP14 PARP16 PAX2 PDE5A PDE7A PDGFB PDGFC PDK4 PDP1 PEDS1-UBE2V1 PEX39 PFDN4 PFN2 PGRMC2 PIAS1 PICALM PIK3CB PIM1 PISD PITPNM2 PITRM1 PLAC1 PLAC8 PLCH2 PLEK2 PLEKHF1 PLEKHF2 PLEKHG4B PLEKHG6 PLLP PLXNC1 PLXND1 PMEPA1 PNPT1 POU1F1 POU3F1 POU5F2 PPP1CB PPP2CA PPP4R1 PRDM10 PRDX3 PREP PREX1 PRKCA PROC PRP4K PRPS1 PRR5 PRSS23 PSAP PSD2 PSEN2 PTGES PTGFRN PTGIS PTK2 PTP4A2 PTPN1 PYGB QKI RAB10 RAB11A RAB30 RAB31 RAB7A RAD23B RAF1 RALGDS RAP1B RAP2B RAPGEF4 RASGEF1A RASSF3 RBMS1 RDX RGS17 RHOH RHOT1 RIN2 RIPK4 RIPOR3 RMND5A RNASE3 ROCK2 ROS1 RPA3 RPS14 RPS3 RPS6KA3 RRAS2 RTN4 RTP4 RYK S100A7 SAMD13 SAXO6 SCG2 SCMH1 SDCBP2 SDK1 SEC14L1 SEMA3C SEMA4B SERPINB1 SERPINE1 SERTAD2 SH3BGRL2 SH3BP4 SH3RF2 SHANK2 SHH SIGLEC15 SIPA1L2 SLC12A7 SLC16A11 SLC16A14 SLC20A1 SLC22A16 SLC25A33 SLC2A12 SLC35F5 SLC35F6 SLC38A2 SLC3A1 SLC4A7 SLC6A19 SLC6A9 SLC9A3 SLC9A7 SLC9A8 SLIT3 SMAD3 SMAD7 SMNDC1 SMOX SMS SMUG1 SMURF1 SMURF2 SNX27 SNX31 SNX9 SOCS2 SP3 SP7 SPARC SPATA9 SPINDOC SPOPL SPRY1 SPTSSB SRGN SRP14 SRPK2 ST3GAL5 ST6GALNAC1 STAC STAT4 STK32B STX16 SVIL SYNE3 SYTL2 TACC2 TACR2 TAF1B TARBP1 TBL1XR1 TCF20 TCF7 TERF2 TES TFAP4 TFPI TGIF1 THADA THEM4 THSD4 TIAM2 TIPIN TM4SF1 TM4SF20 TMC1 TMEM123 TMEM135 TMEM64 TMIGD1 TMPO TMPRSS2 TNFSF10 TNRC6A TNS3 TOB1 TOP1 TPD52 TPM1 TRAK1 TRIB1 TRIM27 TRIO TSC22D2 TSHZ3 TSKU TSPAN13 TSPAN15 TSPAN18 TSPAN2 TSPAN5 TUBA3E UACA UAP1 UBASH3B UBTD2 UGDH ULK1 USP12 USP3 USP54 USPL1 UTRN VANGL1 VCL VDAC1 VIM VIT VPS37B WAPL WASF2 WBP1L WDR75 XIAP XPO1 XPO4 XTBD1 YWHAQ YWHAZ ZCCHC2 ZFAND6 ZMYND8 ZNF217 ZNF281 ZNF366 ZNF488 ZNF532
Column: 12864_2017_3764_MOESM2_ESM.xlsx-PANC1_Gene_List-Gene_1
Caption: Next, we wanted to examine in silico the biological functions of TCF7L**2**  Gene List associated with TF-states. (XLSX 330 kb)

Genes (668): ABCC1 ABHD2 ABLIM1 ABR ACER3 ACTB ACTL6A ACTN4 ADGRG6 ADK ADNP2 ADRM1 ADSS2 AEN AFAP1L2 AFF4 AGR2 AHCY AHCYL1 AHNAK AHR AHSA1 AK2 AKAP1 AKAP12 AKAP13 AMD1 AMOTL2 ANKMY2 ANKRD28 ANKRD40 ANLN ANTXR1 ANXA11 ANXA2 ANXA4 AOPEP AP2B1 AP3M1 AP3S2 APP APRT AQP11 ARF1 ARHGAP17 ARHGAP29 ARHGEF12 ARID1A ARID1B ARID3B ARID5B ARMH3 ARPC5 ARRB1 ARSJ ASAP1 ASB1 ASCC1 ASF1A ATG12 ATG5 ATOX1 ATP1B3 ATP6V0B ATP9B ATR ATXN1 AVL9 AZIN1 B2M B3GNT5 B4GALT5 BAG3 BAIAP2L1 BASP1 BAZ1B BBS10 BCL2L1 BCL9L BDP1 BFAR BIRC3 BNIP2 BUD23 C1orf52 C2CD3 C6orf89 CA8 CAB39 CALM2 CAPNS1 CAPZB CARHSP1 CARS1 CAV1 CAV2 CBX3 CCDC186 CCDC50 CCDC57 CCDC92 CCND1 CCNG1 CCNL1 CCT5 CD109 CD151 CD2BP2 CD44 CD59 CDC25B CDC42EP4 CDC42SE2 CDCA5 CENPF CEP350 CEP97 CERS2 CHD2 CHKA CHSY1 CLK3 CLPB CLPTM1L CNDP2 CNKSR3 CNOT2 COA1 COA4 COL5A2 COPS6 COPZ1 CORO1C COX20 COX6A1 CPD CRIM1 CSF1 CSNK1A1 CSNK1D CTNNA1 CTPS1 CTSD CTTN CUEDC1 CUTA CYB5B CYC1 CYRIB CYTH1 DAP DDAH1 DDB2 DDX27 DDX47 DENND5A DENND5B DEPP1 DGKD DHRS3 DHX32 DIS3L DKK3 DLD DNAJB12 DNAJB6 DNMBP DST DSTN DUSP5 DYNC1H1 DYNLL2 DYNLRB1 E4F1 EDARADD EDN1 EEPD1 EGFR EGLN1 EHD1 EHD4 EIF2B5 EIF2S2 EIF3A EIF3K EIF3M EIF4G3 ELOB EMC3 ENAH ENC1 ENO1 EPHA2 EPHB4 ERCC4 ERGIC1 ERP29 ERRFI1 ETS2 ETV5 EVPL EZR FAAP24 FAF2 FAM193B FAM219B FAM3C FAT1 FBXL15 FBXO10 FBXO17 FEZ2 FGD6 FHL2 FKBP1A FNDC3B FNIP1 FOXK1 FOXO3 FUBP1 FUT4 FXR1 GAPVD1 GATAD1 GEM GFUS GGA3 GGCX GLUD1 GON4L GOPC GORASP2 GPATCH1 GPBP1L1 GPRC5A GRB2 GRHPR GSTO1 H2AX H3-3B HERC4 HJURP HM13 HMG20A HMGA1 HMGA2 HNRNPA2B1 HNRNPL HNRNPM HOXA2 HOXB3 HOXB4 HOXB9 HOXC13 HPCAL1 HPS1 HPS3 HSD17B12 HSP90AB1 HSPA5 HSPG2 HUS1 HYPK IAH1 IDE IDH1 IDH2 IGF1R IGF2BP3 INO80 IPO7 IQGAP1 IREB2 ISCU ISG20L2 ITGA2 ITGA3 ITGB1BP1 ITGB5 ITPRIP ITPRIPL2 ITSN1 IWS1 JADE2 JAG1 KAT5 KCNMA1 KDM2A KIF3B KLF10 KLHL24 KLHL42 KMT2A KMT2E KPNA1 KPNA4 KPNB1 KRAS KRIT1 LAMB1 LCOR LDLR LENG8 LGALS8 LGR4 LIG3 LMNA LRCH3 LRP11 LRPPRC LRRC42 LRRK1 LSG1 LTO1 LXN LYST MALSU1 MAP3K14 MAP3K20 MAP7D1 MAT2A MBNL1 MBNL2 MBP MCCC2 MCL1 MCTP1 ME3 MED13 MELK MET MICAL2 MICOS10 MIDEAS MIX23 MLLT10 MLXIP MRC2 MRNIP MRPS10 MRPS27 MRPS35 MTAP MTHFD2 MTHFS MTMR12 MTMR2 MUS81 MYH9 MYL12A MYL6 MYO5C MYOF MYPN NANOS1 NAP1L4 NAT9 NAXE NCAPH NCOA2 NDST1 NDUFB6 NFE2L1 NFIX NFKBIB NFX1 NHLRC2 NHP2 NHSL3 NIBAN2 NOC3L NOL4L NOP14 NPEPPS NPLOC4 NPM1 NR2F6 NRP1 NSMCE2 NUAK1 NUDCD3 NUP98 OGDH OGT OSBP OSMR P4HA1 PACS1 PAGR1 PAIP1 PAK4 PANK2 PARD6B PCF11 PDAP1 PDLIM1 PDZD8 PEDS1-UBE2V1 PERP PFN2 PGAM1 PGS1 PHC2 PHF19 PHF20 PHIP PICALM PIK3CB PIM1 PKM PLAGL2 PLK2 PMS2 PNN PNPO PNRC1 POLA2 POLR1C POLR1E POLR2L PPA1 PPARG PPFIA1 PPFIBP1 PPME1 PPP1R10 PPP1R12C PPP1R14A PPP1R15B PPP1R9B PPP2R2D PPP4R1 PPRC1 PRDX6 PRKAA1 PRKACB PRMT7 PRSS23 PSAP PSEN1 PSMB4 PSMB7 PSMD1 PSMF1 PTEN PTGER4 PTK2 PTP4A1 PTP4A2 PTPN1 PTPN12 PTPN14 PTRH2 PURB PYGB RAB10 RAB7A RAC1 RAN RAP1B RAP2B RBM14 RBM39 RDH5 REEP3 RERE RESF1 REV3L RHOBTB3 RHOG RHPN2 RIN2 RIOK3 RIPK4 RLIG1 RND3 RNF145 RNF216 RNH1 ROCK2 RPA3 RPL10A RPL11 RPL24 RPL28 RPL31 RPRD1B RRBP1 RSAD1 RTKN2 RTN4 RUNX1 RUNX2 RYK S100A10 S100A11 SACK1D SAP30BP SATB2 SBF2 SCD SCMH1 SDC4 SEC14L1 SEC23IP SEMA3C SEMA4B SERBP1 SERPINB1 SERPINB6 SERPINE1 SF1 SFT2D3 SH2B3 SH3GLB1 SHB SIRT2 SLC12A7 SLC16A3 SLC35B2 SLC35F3 SLC38A2 SLC39A1 SLC3A2 SLC4A7 SLC7A5 SLCO4A1 SMAD3 SMAD4 SMAD6 SMC4 SMPD2 SNAP47 SND1 SNF8 SNRPA1 SNRPE SNX10 SOCS3 SORL1 SP1 SP2 SPATS2L SPOP SPRY1 SQSTM1 SRF SRPK1 SSH2 ST3GAL3 STAT3 STIM1 STK4 STK40 STN1 STPG1 SWAP70 SYNJ2 TAF1A TAF1B TAF1D TAF8 TALDO1 TANK TARBP1 TBK1 TBL1XR1 TCEA1 TES TFAP2A TFPI TGFBI TGIF1 TIAL1 TIMM22 TLCD5 TM4SF1 TM9SF4 TMCC1 TMEM123 TMEM126A TMEM127 TMEM245 TMEM44 TMEM87A TMEM9B TMOD3 TNFAIP2 TNKS2 TNRC6A TNS3 TOPBP1 TOR3A TP53BP2 TP53INP2 TPBG TPM1 TPX2 TRA2B TRAF4 TRAM2 TRERF1 TRIB1 TRIM38 TRIM47 TRIM59 TRIO TRMT10C TRNP1 TSC22D2 TSPAN15 TSPAN3 TSPYL1 TTC19 TUBA1C TXNL4A UACA UBA5 UBAP1 UBE2R2 UBE2V1 UBE2Z UBQLN4 UBR4 UGCG UPP1 UQCC1 USP34 USP40 UTP18 UTRN VASP VCL VDAC1 VEZF1 VIL1 VIM VPS35L VPS37B VTI1A WDR53 WEE1 WSB2 WWTR1 XPO6 XRCC5 YARS2 YTHDF1 YTHDF3 YWHAQ ZBTB45 ZCCHC7 ZFAND2A ZMIZ2 ZMYND8 ZNF143 ZNF217 ZNF281 ZNF335 ZNF365 ZNF513 ZNF639 ZNF644 ZNF680 ZNF787 ZNF800 ZNHIT6 ZUP1
Column: 12864_2017_3764_MOESM2_ESM.xlsx-PANC1_Gene_List-Gene_2
Caption: Next, we wanted to examine in silico the biological functions of TCF7L**2**  Gene List associated with TF-states. (XLSX 330 kb)

Genes (733): AAAS ABCF3 ABHD4 ABL1 ABL2 ACAD9 ACBD6 ACOT2 ACTMAP ACTR1B ADAR ADAT1 AGPAT1 AGR2 AIF1L AKAP8L AKR1E2 ALAD ALCAM AMOTL2 AMPD2 ANAPC13 ANAPC15 ANAPC7 ANKRD13A ANKRD28 ANKRD34A ANKRD40 ANXA2 ANXA2R ANXA9 AP4E1 AP5S1 AP5Z1 APRT ARHGEF2 ARL2 ARPP19 ARTN ASPH ASTN2 ATF2 ATG16L2 ATN1 ATOX1 ATP23 ATP2B4 ATP5F1E ATP6V1C1 ATPSCKMT AVPI1 AZIN1 B3GAT3 B4GALT4 BAG5 BATF BAZ2A BBC3 BBLN BBS9 BCAP29 BCDIN3D BCL7C BDKRB2 BLM BLTP3A BMF BOLA1 BPGM BRD9 BRIX1 BTBD1 BTG2 C12orf57 C19orf73 C1GALT1 C1orf56 C2CD2L C2orf69 C5orf34 C8orf76 C9orf152 CABLES2 CASKIN2 CASP2 CAST CBX1 CCDC6 CCDC80 CCDC83 CCDC85B CCN5 CCNB1 CCNL1 CCPG1 CD58 CD59 CD82 CDC42BPG CDH3 CDK2AP2 CDK4 CDK5 CDK5RAP3 CDK7 CDKN1A CENPP CEP135 CEP192 CEP70 CFL2 CGN CHD1L CHKA CHMP4A CIP2A CIPC CLIC3 CLMB CLN6 CLPTM1L CLSTN1 CLTB CMBL CMSS1 CMTR2 CNIH1 CNOT9 CNPY4 COMMD3 CORO2A COX14 COX5B COX6C COX7A2L CRABP2 CREBZF CREM CRY1 CS CSAD CSRP1 CSTF1 CTTNBP2NL CYB561 CYB5B CYBA CYRIB CYSRT1 DAP DBNDD1 DCTN2 DDB1 DDX1 DDX23 DDX3X DECR1 DENND3 DENR DERA DHDH DHFR2 DKK1 DLD DLGAP4 DMAC2L DMXL2 DNAJA1 DNAJC12 DNAJC14 DNAJC22 DNAJC5B DSCC1 DTD2 DTX3 DUSP1 DYNLRB2 EBAG9 ECH1 EED EEIG2 EFNA4 ELF5 ELK4 EMC2 EMP2 ENSA ENY2 EPPK1 ERCC4 ERN1 ESD ESPL1 ESRP2 ESRRG ESYT1 ESYT2 ETS2 EXOSC2 EXOSC4 FADS1 FAIM FAM177A1 FAM91A1 FBXO21 FBXO32 FLYWCH1 FRS2 FSD1L FTH1 FUT8 GABPB1 GAN GAPVD1 GAS2L3 GFOD2 GIPC1 GLE1 GLRX2 GMPR2 GMPS GNA12 GNAI3 GNS GOLGA1 GOLGA5 GOLPH3L GPATCH4 GPD1L GPER1 GPR87 GREB1 GRHL2 GSTM3 GTF2A1 GTF2E1 GTF2IRD1 H2AC4 H3-3B HAT1 HCFC1R1 HDDC3 HEXB HIRIP3 HM13 HMCES HMCN1 HMG20A HNRNPA3 HNRNPH1 HPS3 HRK HSPBAP1 HYAL3 ID1 ID2 IER5 IFIH1 IFT172 IGFBP5 IGSF3 IKBKE IL17RC IL6R IMMP2L INHA INTS4 IQSEC2 IRF1 ISCU ITGB4 JTB JUND KAZALD1 KCNK15 KCNN4 KCTD3 KDM2B KDM5B KDM8 KIAA0513 KIAA0753 KIAA1958 KICS2 KIF14 KIF22 KIF27 KLHL12 KLHL25 KLHL35 KPNA2 KRR1 KRT8 KYNU L3HYPDH LAMA5 LAPTM4A LARP1 LARP4 LCA5L LDLR LEKR1 LEO1 LETMD1 LLPH LPIN3 LRIG3 LRP10 LRRC28 LRSAM1 LSM4 LTBR LXN LYPD3 LYSMD1 LYSMD2 MADD MAN1A2 MAP3K12 MAP3K3 MAP4K2 MAP4K4 MAP6D1 MAPK6 MAPKAP1 MAST2 MBNL1 MBTPS1 MC1R MCUR1 MEAF6 MESP1 MIA2 MICU2 MIDEAS MINDY1 MIOS MLLT11 MLXIP MPC2 MPG MR1 MRGBP MRPL15 MRPL3 MRPL9 MSH3 MSRB1 MSRB2 MT2A MTERF2 MTERF3 MTHFS MTMR11 MTSS1 MTSS2 MTX3 MUC1 MYC MYL12A MYO5C NAMPT NAXE NBN NBPF1 NCALD NDUFA8 NDUFAF6 NDUFB3 NDUFS3 NFKBIB NGRN NINJ1 NIPAL2 NIPSNAP3A NME1 NNT NOCT NOL11 NOLC1 NOXA1 NSMCE2 NT5C3A NUCKS1 NUDCD1 NUDT17 NUP160 NUP205 OAS1 OAS3 OAZ2 OGG1 ORAI3 OSBPL1A OSBPL6 OSBPL7 OSBPL8 OSGIN1 OSGIN2 OTUD7B PACS1 PANK1 PANK3 PARD3B PARP1 PARP4 PARPBP PC PCBP1 PCNP PEDS1-UBE2V1 PHACTR4 PHC1 PHC2 PHF19 PHF23 PHTF1 PI4KB PICALM PIF1 PIGC PIGY PIKFYVE PKM PKMYT1 PKP1 PKP2 PLAGL2 PLCG1 PMEPA1 PMM2 PNKD POGZ POLG2 POLR2K POLR3GL POP1 PPIB PPM1A PPM1J PPP1CA PPP1CB PPP1R15A PRDM15 PRELID3B PRICKLE4 PRKACA PRKAG1 PRMT2IP PRPF18 PRPF38B PRUNE1 PSMC6 PSMD12 PSMD4 PSMD7 PSME1 PSME2 PSRC1 PTGFRN PTK2 PTK6 PTP4A1 PTPN1 PYCR3 RAB11FIP3 RAB14 RAB21 RAB26 RAB27A RAB8B RABGAP1 RABGAP1L RABIF RACK1 RAD23B RAPH1 RARG RASAL1 RBBP8NL RBBP9 RBKS RBM25 RBSN RCCD1 RCE1 RCN2 RDX REEP3 RETSAT RFX5 RGS16 RGS3 RHOC RHOD RHOF RHOV RIC8B RIN1 RIPK2 RIPOR1 RLIG1 RMDN1 RMND5B RMP64 RNF13 RNF181 RNF19A RNF38 RNF44 ROMO1 RORC RPL28 RPS6KA4 RRM2B RSRC1 RTN4 RXRA S100A10 S100A11 S100A13 S100A14 S100P SACK1A SAMD10 SAPCD2 SAXO6 SCPEP1 SELENBP1 SELENOT SELL SEMA3C SEMA4B SEMA4C SENP1 SERINC4 SET SF3B4 SFT2D3 SGK3 SGPP1 SH3BGR SH3BGRL3 SH3BP5 SH3GLB2 SH3RF2 SIAH2 SIDT1 SIX4 SKP2 SLC11A2 SLC19A2 SLC20A1 SLC22A15 SLC25A24 SLC25A32 SLC25A44 SLC26A1 SLC33A2 SLC35A4 SLC35B1 SLC3A2 SLC41A1 SLC44A1 SLC45A3 SLC66A3 SLC9A8 SLCO4A1 SLX4IP SLX9 SMAGP SMUG1 SNAPC1 SNRPA1 SNRPE SNX1 SNX24 SNX27 SNX33 SOAT1 SP1 SPAG7 SPATA2 SPPL2A SPTBN2 SQLE SRBD1 SRGAP1 SRGAP3 SRI SRPK2 SSH1 SSH3 SSR2 ST3GAL5 ST6GALNAC4 STAMBP STARD10 STAT6 STK40 STN1 STRADA STXBP4 SVOPL SYPL1 SYT12 TADA3 TAF13 TAOK2 TARBP2 TBC1D13 TBC1D2 TBC1D23 TBC1D5 TBK1 TBX6 TEAD4 TELO2 TENT5C TES TFAP2C TFF1 TFF3 TGFB3 TGOLN2 THAP5 THEM6 TIGD6 TLN1 TM2D3 TMEM115 TMEM186 TMEM245 TMEM267 TMEM268 TMEM64 TMEM65 TMEM94 TMOD3 TMX4 TNFSF10 TNK2 TNPO1 TNS2 TOM1L1 TOMM34 TOR3A TPD52L2 TPM1 TPM3 TRIM38 TRIM52 TRMO TRMT5 TRPM7 TSC1 TSC22D1 TSPYL5 TTC21B TTPAL TUBA1B TWF1 TWF2 TXNDC11 TXNDC15 TXNIP TXNRD1 UBA5 UBAC1 UBE2R2 UBE3C UBL7 UBR5 UEVLD UIMC1 UNC13D UNC45A UNKL UQCRB USF1 USP31 UTP23 UVRAG VAMP4 VAV3 VDAC1 VDR VEPH1 VGLL4 VPS13B VPS33B VPS45 VPS72 VWA8 WARS2 WDHD1 WDR24 WDR25 WDR38 WDR73 WWOX WWP1 XRN1 XXYLT1 YOD1 YTHDF1 YWHAZ ZBED3 ZBTB26 ZBTB3 ZC2HC1A ZC2HC1C ZC3H10 ZC3H12A ZC3H18 ZC3HAV1 ZDHHC12 ZFHX3 ZFP1 ZNF148 ZNF280D ZNF296 ZNF354B ZNF48 ZNF598 ZNF641 ZNF646 ZNF652 ZNF672 ZNF778 ZNF782 ZNF785 ZNHIT2
Column: 12864_2017_3764_MOESM2_ESM.xlsx-MCF7_Gene_List-Gene
Caption: Next, we wanted to examine in silico the biological functions of TCF7L**2**  Gene List associated with TF-states. (XLSX 330 kb)

Genes (218): ABCA12 ABCG2 ACBD6 ADCY1 ANKH ANKRD55 ANO1 AP4E1 AQP7 ASPRV1 ATP6V0A4 AZIN1 BAIAP2L1 BCAR1 BCL3 BICD2 BLM C4orf36 CALM2 CATSPERB CBX4 CCL28 CCN5 CD180 CD36 CDC42BPB CDCP1 CDKN1A CHD2 CIBAR2 CLEC3A COPS8 CPEB4 CREB3L1 CSNK1D CTDSP2 CYRIB DAB2IP DDIT4 DDR1 DENND3 DNAJB6 DUSP10 DUSP16 DUSP5 EEIG1 EGFL7 EIF4B EMP2 EPHA2 EPS15 EPS8L3 ETV6 FBLN2 FIGN FOS FOSL2 FOXA1 FRMPD2 FRS2 FUT8 GCSH GHSR GNS GPR139 GTF2A1 HAPSTR1 HECTD1 HELZ HEY1 HOXC13 HPCAL1 IER3 IFI6 IGF1R IGSF3 IL16 ITGB6 KCMF1 KCNC2 KCTD3 KLF10 KLF4 KLHDC4 KRT18 KRT78 KRT8 LAPTM4A LBR LGALS3 LIPC LMNA LOXL1 LPCAT1 LRATD1 LRATD2 LTBP1 MAF MAN1A2 MAP4K3 MAPK6 MAT2A MAX MFSD1 MGAT4A MLN MMP16 MPRIP MRTFB MSX2 MTMR12 MTSS1 MYC MYL12A NECAB1 NEUROD1 NHLH2 NIPAL2 NOTCH1 NR5A2 NTSR2 ODF1 OLFM1 ONECUT1 OSGIN2 OSMR PANK3 PCED1B PCP4 PDGFA PIGC PIM1 PKP2 PLEKHG6 PLEKHG7 PODXL POU1F1 PPP1CB PPP1R26 PRKCD PRLR PRSS23 PSEN2 PTGES PTGFRN PTGIS PTK2 PUM2 PYGB RAB10 RAB4A RBMS1 RFC3 RHOBTB3 RNF39 ROCK2 RYK S100A11 S1PR3 SACK1A SDC1 SEMA4B SHH SLC22A15 SLC38A2 SLC7A13 SMAD3 SMAD7 SMTN SNX27 SNX31 SP2 SP7 SPATA9 SPIN1 SPOPL SPPL2A SPTSSB SRPK2 STARD13 STAT4 STXBP1 SUCO SYVN1 TAF1B TENT5A TENT5C TFAP2C TFAP4 THEM4 TIPE3 TMEM64 TMPRSS2 TOB1 TRAK1 TRIB1 TSC22D1 TSKU TXNDC8 UBAP2 UBE2I UGCG ULK1 VCL VIPR1 VIT VPS37B WWP1 XRCC2 YWHAZ YY1 ZFAT ZG16 ZHX2 ZNF185 ZNF488 ZNF703 ZNRF2
Column: 12864_2017_3764_MOESM2_ESM.xlsx-MCF7_Gene_List-Gene_1
Caption: Next, we wanted to examine in silico the biological functions of TCF7L**2**  Gene List associated with TF-states. (XLSX 330 kb)

Genes (570): AACS ABAT ABCA5 ABCB9 ABCC1 ABCC5 ABCF1 ABHD2 ABTB2 ACBD6 ACTN1 ACTN4 ADIPOR2 ADNP ADRM1 AEN AGPAT2 AGPAT3 AGR2 AHCYL1 AHNAK AKAP1 AKNA ALG8 AMOTL2 ANKRD11 ANKRD28 ANKRD46 ANP32A ANXA2 ANXA6 ANXA9 AOPEP AP1B1 AP3S2 APRT ARHGAP17 ARHGDIA ARHGEF1 ARID5B ARL8A ARNT ARPC1B ARPP19 ASCC2 ASS1 ATAD2 ATL3 ATOSA ATP1B1 ATP2C2 ATP6V0E1 ATP9A ATXN7 AXIN1 AZIN1 B3GALNT1 BAG3 BANP BASP1 BCAS4 BCL2L1 BCL9 BCL9L BHLHE40 BICDL1 BPHL BRD3 BRWD1 BTBD7 C1orf105 C2orf68 C8orf76 CA12 CA14 CACNG4 CAMSAP2 CAND1 CARM1 CBX3 CCDC117 CCDC12 CCDC170 CCN5 CCND1 CD58 CD59 CD9 CDC42BPB CDC42EP4 CDH1 CDK5RAP2 CDKN1A CELSR2 CERS2 CFDP1 CGN CHD1L CHD2 CHD6 CHSY1 CIB1 CIPC CLPTM1L CMBL CMIP CNOT8 COA8 COG3 COG7 CPNE3 CRAMP1 CSAD CSNK1D CSRNP1 CSRP1 CSTPP1 CTSH CUEDC1 CUX1 CXXC5 CYB561 CYB5R1 DAP DDB2 DDX59 DECR1 DENND1A DGKA DGKZ DHCR24 DIDO1 DIP2B DIP2C DLG5 DMXL2 DNAJB6 DPM2 DSCAM DSTYK DUSP1 DYNC1H1 DYNC2I2 DYNLRB1 E4F1 EDEM1 EEIG1 EEIG2 EHD1 EIF3E EIF4B ELAPOR1 ELL EMC3 EMP2 ENO1 EPB41L5 EPHB4 EPS15L1 ERCC4 ERGIC1 ERMP1 ERN1 ESRP1 ESYT2 ETF1 ETFA ETNK2 ETS2 EVL FADD FAF2 FAM193B FAM217B FAM91A1 FBXL18 FBXO21 FBXW2 FNBP4 FOXK1 FOXO3 GABPB1 GALNT6 GAN GAPVD1 GATAD2A GFUS GINS2 GMPR2 GNA12 GNA13 GNB5 GNPTAB GNS GOLPH3L GPATCH2 GPRC5C GREB1 GRHL1 GRHL2 GRK2 GTF2IRD1 H2BC21 HADHB HBP1 HDAC11 HDLBP HELZ HEXA HIF1A HIRIP3 HM13 HMCN1 HS6ST1 HSP90B1 IGF1R IGSF3 INAVA IQGAP1 ISG20 ISG20L2 JAGN1 KBTBD2 KCTD10 KDM2A KLF10 KNTC1 KPNB1 KRT8 LAMA5 LAPTM4B LARP4 LEO1 LFNG LLGL2 LMBR1 LMNA LMX1B LONRF2 LPCAT1 LPIN3 LRATD2 LRP11 LRP5 LSM3 LYPD6 MAL2 MAML1 MAP3K3 MAP4K4 MAP4K5 MAPK6 MAPKAP1 MBTD1 MBTPS1 MCCC2 MCL1 MDM4 MEAK7 MED10 MED15 MED29 MEF2D METRNL MGLL MICU2 MIDEAS MIGA2 MINDY1 MLPH MON2 MPI MPRIP MR1 MREG MSI2 MTA1 MTHFD2 MTHFS MTMR12 MTSS1 MUC1 MYL12A MYO5A MYO5C MYOF NADK NADSYN1 NAV1 NBN NBPF1 NCOA2 NDUFB9 NECAB1 NFKBIA NHERF1 NIBAN2 NOB1 NOTCH2 NPLOC4 NPM1 NQO1 NR1D2 NRCAM NRP1 NSD1 NSD2 NSMCE2 NUAK2 NUTF2 OAZ2 OCLN ODF2 ORAI1 OSGIN2 OTUD7B PABPC1 PACS1 PARL PAX8 PAXX PBX1 PBX3 PCDH1 PCSK6 PDCL PDE8A PDXK PDZD2 PEDS1-UBE2V1 PELP1 PFDN1 PFKP PHF19 PHTF1 PI4KB PIK3C2B PIK3CB PITPNC1 PKM PKP1 PLAGL2 PLCD3 PLCG1 PLEKHA6 PLEKHF2 PLEKHG3 PLXNA1 PMS2 POGK POGZ POLR1A POLR3C POMT2 PPCDC PPL PPP1R15B PRDX5 PRKAA1 PRKCE PRKRIP1 PRLR PRMT7 PRPF40B PRPF6 PRR11 PRUNE1 PSMA7 PSMB7 PSMC3 PSMD12 PTGES2 PTGFRN PTK2 PTPA PTPN1 PTPN21 PTPRF PTTG1IP PURB PYGB QSOX1 QTGAL R3HDM2 RAB14 RAB22A RAB30 RAB31 RAB3D RAC1 RAI1 RALGDS RAPGEF1 RARG RBM14 RBM18 RBSN RECQL4 RHBDD2 RHOBTB3 RHOD RHPN2 RILPL1 RIOK1 RIOX2 RIPK2 RMDN1 RMND1 RNF114 RNF213 RNF216 RNF32 RNF43 RPRD2 RPS18 RPS5 RRBP1 RRM2B RSBN1 RUNX1 RUVBL1 RXRA RXYLT1 S100A10 S100A11 SACK1B SAMD10 SAP30BP SCAMP2 SCUBE2 SDC4 SDK1 SEC11A SEMA3B SEMA3C SEMA4B SETX SF3B3 SF3B4 SH3BP5 SH3GLB2 SIL1 SKIC8 SLC22A5 SLC25A24 SLC25A25 SLC2A1 SLC35F6 SLC37A1 SLC3A2 SLC41A1 SLC44A1 SLC7A5 SLC9A8 SLCO4A1 SMAD3 SMAD6 SNAP29 SNRPE SNX27 SNX33 SNX8 SORT1 SOX13 SP3 SPAG1 SPINT1 SPOPL SPPL2A SPTLC1 SQLE SRGAP1 SRGAP2 SS18L1 STARD13 STK10 STK3 STRADA STX6 SUSD1 SYCP2 SYNE2 SYTL2 TBC1D2 TBC1D9 TDG TENT5C TEX2 TFE3 TGOLN2 THRB THSD4 TIMCC TIPE3 TLE1 TMBIM6 TMCC1 TMED3 TMEM11 TMEM127 TMEM268 TMEM43 TMEM63A TMEM64 TMOD3 TNFRSF1A TNPO3 TNRC6A TOM1L2 TOP1 TOR3A TPM3 TRAF2 TRAM2 TRERF1 TRIM26 TRPM7 TRPS1 TRRAP TTC7A TTF2 TUBA1C TUBB1 TXNDC11 TYW2 UBAC1 UBE2G2 UBE2H UBE2V1 UBE3C UBR5 USP10 USP31 UVRAG VANGL1 VAPB VIRMA VPS13B VPS35L VPS37C VPS45 WASHC5 WDR25 WIPI1 WSB2 WWP1 WWTR1 YTHDF1 YWHAG ZBTB7A ZBTB7B ZC3H11A ZC3H12A ZC3H7A ZCCHC14 ZDHHC18 ZFAND2A ZFHX3 ZHX1 ZHX2 ZHX3 ZMYM2 ZNF282 ZNF517 ZNF598 ZNF609 ZNF638 ZNF687 ZNF710 ZNRF1
Column: 12864_2017_3764_MOESM2_ESM.xlsx-MCF7_Gene_List-Gene_2
Caption: Next, we wanted to examine in silico the biological functions of TCF7L**2**  Gene List associated with TF-states. (XLSX 330 kb)

Paper: PMC5429574
